Source: Rummagene, which extracts columns of genes from supplementary tables. Genes are given as human symbols even where the study used another organism, and not in the table's order.

Genes (5): CASP8, CDKN2A, NOTCH1, PTEN, TP53
Column: v1.xml-Table_I-Gene

Paper: PMC4772772
